Gene lists read by software from the paper's tables and supplementary files (Rummagene). Names were converted to human gene symbols, whatever the organism studied; row order is not kept.

Genes (10): CDC42EP3 FOXP1 GSK3B IGF2BP2 NRG1 PSME4 PUM1 SLC38A2 SMURF2 TRAM2
Column: cells-09-02637.nxml--Gene
Caption: cell line, phenanthriplatin also up- and downregulated a set of genes more than cisplatin (**Table 6**)  Comparative analysis of gene regulation between phenanthriplatin and cisplatin treatments in A549 and IMR90 cells. Top 10 up-and downregulated DEGs for IMR90 phenanthriplatin versus IMR90 cisplatin. DEG data analysis: (p ≤ 0.05; q ≤ 0.05; log2FC ≥ 0; FPKM ≥ 1 in ≥ 3 samples; average FPKM ≥ 1 minimum count: 10)PUM1TRAM2CDC42EP3PSME4FOXP1GSK3BSMURF2NRG1IGF2BP2SLC38A2

Paper: PMC7764052
